Paper: PMC10244376
Gene lists read by software from the paper's tables and supplementary files (Rummagene). Names were converted to human gene symbols, whatever the organism studied; row order is not kept.

Column: 41418_2023_1156_MOESM1_ESM.docx-0-Gene
Caption: was predominantly detected in the limbal compartment where K15+K12− basal LSC reside (Figs. 1A, **S1A**)  SUPPLEMENTAL MATERIAL
Genes (6): ACTB, GAPDH, HPRT1, KRT15, KRT3, YAP1
